Paper: PMC8320350
Gene lists read by software from the paper's tables and supplementary files (Rummagene). Names were converted to human gene symbols, whatever the organism studied; row order is not kept.

Column: Table3.XLSX-Gene_sets-XLCQ
Caption: Click here for additional data file
Genes (570): RAB5A, NPY, SCN2B, RPL37, TLR7, CA9, HCN2, RNASE1, AHR, CKM, GAPDH, SERPINA1, CLEC4E, KRTAP5-2, RSL24D1, NFKB2, ARF4, PFKFB4, GLRA3, AMHR2, EEF2, RAC1, PLOD3, RHEB, AURKB, AK8, KYAT1, RPL10L, AGXT2, GSK3B, LSM6, IMPDH2, ADK, PTPN1, BCAT2, MED1, HCAR3, GNMT, PPP5C, AR, LGALS3, CEBPB, LARS2, AMY2B, PKIA, HCRT, SCN9A, GABRA2, CYP2C8, ADORA2A, UCK2, DRD1, RAN, PDE5A, ABCC6, PRKCB, HMGCR, HSP90AA1, ABCB11, LTB4R2, B3GAT3, GATM, NAE1, SREBF1, NFS1, MTTP, HSD11B2, ASPH, ACACB, NPPB, CNR1, P3H2, COX7B, INS, RHO, ACCS, ITPKA, CA3, SCN5A, COX8A, DPH5, GABRB2, SLC7A8, TMLHE, SCN4A, ESRRB, NCOA1, SLC13A1, EXTL2, AARS1, SULT2B1, ARG2, SIRT3, EGF, POLA1, ACTA1, MT-CO1, CSNK2B, ADAM28, ACSL4, FHIT, AFG3L2, ADA, DRD4, ECI2, CTH, CCL8, GRIN2A, STK17B, HCK, FBP1, PRKAB1, LTF, BAG1, LY96, ABL1, ATP1A1, EPOR, CRH, PDE4B, EIF3F, ACADSB, GPBAR1, RPL13A, PRMT3, RALA, GLT6D1, DNMT1, BBOX1, DPP4, ALOX5, OXCT1, PNP, HINT1, TAT, LPL, SLC7A2, DHFR2, SULT2A1, RPL19, SDHB, TRPV1, CA5A, ACSS1, TNF, AKR1C1, SRPK2, HDAC2, PECR, PYGL, GSPT1, EPHB2, NOS3, PAH, SDHC, PDE4D, GABRB1, ANXA2, SLC36A1, SCN7A, PRKAA1, ANXA3, GABRA6, TRAPPC3, SOD2, GRIN2B, CA1, GABRA4, CSNK2A1, PLG, MT-CO2, PLA2G1B, GPT, AK1, GNAT1, ANXA5, PPARA, ABO, SQLE, OGDH, CDK6, ATP5F1B, IYD, QPRT, POLE4, TGM3, SIGMAR1, FARS2, RAD51, BCAT1, PNMT, GRK3, PRSS1, PRKAB2, ABCC2, ESR1, RAP2A, PIN1, MBL2, GUCA1A, OXCT2, ARG1, C8G, SLC1A4, ABAT, ACVRL1, ARL5A, CBR1, HSD17B6, HRAS, PLA2G2A, PIK3CG, PPARG, HNMT, RAB8B, MAPK3, LCMT1, SLCO1B3, DLG4, CDC42, TKT, RUVBL2, CES1, RRM2B, ABCC9, SLC8A1, TFF2, APRT, GRIN3A, SDHA, ANG, SIRT5, RXRG, SCN2A, NT5C2, GALK1, SCN10A, HBA1, GET3, EPHA2, CXCL10, HDAC9, TOP2B, DAPK1, AKR1D1, TNK2, UMPS, GLUD1, HAO1, RPL11, ISG20, LCMT2, GSS, SCN4B, SLC25A2, P3H3, PIK3CA, FARSA, PRKAR1A, MGAT1, MAPK12, MAPK10, RHOA, GRK2, VCP, ARF1, OAT, FURIN, LARS1, HSPA2, RAB11A, BIRC5, PTGS1, S100B, DHODH, OAZ2, ASS1, ATIC, CA7, CTSB, ARL3, PPP3CA, AGXT, ATP5F1C, ESRRG, RXRB, MGMT, GABRA1, SDHD, PLAT, YARS2, ATP1A3, GLTP, TYR, RND3, PPP3R1, HSD11B1, ARL1, KIF1A, ADH1C, LCK, DTYMK, NCOA2, COX7C, HNF4G, HSD3B1, PIM1, GABBR2, POLE3, SLC7A4, LALBA, RPL3, GABRB3, SCN3A, POLE2, GABRQ, PYGM, CA2, COX4I1, YARS1, KANSL3, CCT3, JAK1, CNR2, CMPK1, RCVRN, PPARD, AKR1C3, PLA2G2D, OAZ3, GABRD, SUCLG2, GMPR, RPL8, HSD17B1, COMTD1, COX5B, ACO2, CALM1, NR0B1, AMY1A, MT-CO3, DRD2, ITGB2, ATP5F1A, ABCA1, P4HA2, GNAI1, ABL2, SLC25A10, ALK, CDK15, ARF6, TYMS, GMDS, TUFM, ABCG1, FECH, RPL23A, CYP1B1, PVR, COX7A1, ACP1, GRIN1, CFTR, HCAR2, SF3B3, ELOVL4, SUCNR1, ACSL3, PFKFB1, GABRG2, CASP3, SETD7, NR3C2, ADH5, AOX1, ABCC8, ACTB, COX6B1, SLC7A3, TOP2A, LPA, SCN1A, PPP1CC, SCN8A, HSP90B1, RRM1, F2, SEC14L2, APAF1, HASPIN, AMY2A, KIF2C, GPER1, DPYD, ALAD, SOAT1, ALDH5A1, HOXA10, DCK, AZIN2, GYG1, ESR2, CYP19A1, PRKAR2B, UBA1, GRIN3B, PRLR, COX6C, RPL26L1, RRM2, COX5A, UAP1, DRD5, ACVR1B, SRD5A2, VDR, NR1I2, ACSS2, MTAP, XDH, TK2, DCPS, IGF1R, P4HA1, IMPDH1, POLE, YWHAE, ADORA1, GABRA3, NR1I3, SLC25A15, PRKACA, FADS2, ITGAL, ACOX1, LCT, GRIN2D, TGM2, TRDMT1, CA5B, HNF4A, FADS1, PMP2, RXRA, UCKL1, TLR4, ATP1A2, B3GAT1, SRD5A1, SHBG, COMT, KYNU, GAMT, PAEP, VLDLR, CA6, NME2, CA12, HBB, GSTP1, NNMT, NR3C1, PLOD1, CA4, ADORA3, ENPP1, SLC13A3, VEGFA, GM2A, PRKCA, RPL23, DRD3, AK2, CYP27B1, ABCC1, AKR1C2, EEF1A1, B4GALT1, RAB7A, CA14, NME1, GABBR1, BLVRB, PDE2A, BCHE, GABRP, EIF2S3, PGR, LTB4R, PHYKPL, FKBP1A, FARSB, NQO2, ADORA2B, PCCB, ESRRA, ACSL1, ACVR1, PTGS2, OAZ1, GABRG1, SCN1B, NFKB1, ASL, ASNS, RPL15, PCMT1, COX6A2, CREB1, PRMT1, SLC25A4, ADSS1, AARS2, P3H1, FFAR1, SLC7A1, SCN11A, GRIN2C, HIBCH, RAB9A, NOS1, VARS1, GCH1, SUCLA2, GUK1, GABRG3, TRPM7, RORA, POLB, AKT1, SOD1, CDA, IL4I1, SCN3B, ADCY1, SYK, OTC, GABRA5, IRGC, FABP6, ABCC4, AHCY, SOAT2, PPT1, GABRE, GAPDHS, NR1H4, SAR1B, PBRM1, ABCB1, ALDH2, ARL5B, SLC13A2, HSPA8, TH, LSS, HK1, PLA2G2E, UGT3A1, PTK2B, ANXA1, GPT2, CSNK1G2, EIF4E, ARAF, NOS2, SUCLG1, ANXA4

Column: Table3.XLSX-Gene_sets-Unnamed_1
Caption: Click here for additional data file
Genes (637): GSTM1, UCK2, GSTP1, NME2, HNF1A, PRMT1, TYMS, ABO, DRD3, AARS2, SDS, RPL10L, LYZ, CTSB, SLC1A6, COX6B1, IL4I1, TK1, GSPT1, GABRQ, NR1H4, SAR1B, GLS2, NEIL1, PRKAB1, ACADSB, ARG1, INS, EEF1A1, MT-CO3, ACOX1, PAH, SLC7A1, S100B, BCAT2, GRID2, XDH, DRD1, ACVR1, EIF2S3, ALDH2, HSD17B1, SLC7A2, PAEP, HSD17B6, SERPINB3, ACSL1, PIN1, PGR, COX4I1, LSS, TRAPPC3, TERT, CFTR, PCYT1B, HS3ST3A1, P4HA2, PLA2G1B, TGM3, KARS1, ARAF, MGMT, CDA, RRM2B, GNMT, CANT1, GRIN2B, SDHA, PMP2, YARS2, RNASE1, DCPS, ALDH18A1, GRID1, ARL5B, TNK2, PFKFB1, BHMT2, BAG1, CARS2, HNF4A, ITPR1, P4HA1, SLC25A15, COX8A, BCHE, HAL, ADH1C, AHR, PPAT, ISG20, PIM1, SLC7A11, ABCC2, CPA1, GABRA1, MDH2, MAPK10, PRKAA1, SLC25A2, SCN4A, RHEB, NME1, CBR1, HARS1, MTR, HBB, FARS2, FKBP1A, NADSYN1, LALBA, RPL23, DRD4, NOS3, LY96, UMPS, AADAT, MT-CO2, GABRG2, GAPDHS, TGFBR2, ACY1, B4GALT1, PAPOLA, SLC1A1, GABBR1, RAB7A, IRGC, GAPDH, GRM4, FOLH1, GRIN2C, LGSN, LCK, AK8, PLA2G2A, ARF4, RXRA, DRD5, LCMT1, GSK3B, LTF, LCMT2, RPL19, CAD, FARSA, GLT6D1, COX6A2, CNR1, NAGA, TAT, DHODH, AURKB, SLC1A2, RPL8, PPP5C, CKM, HRAS, SLC7A3, TUBB1, GPT2, OXCT1, SCN7A, PSAT1, ARL5A, SULT2A1, EARS2, TMLHE, ADORA1, BCAT1, SLC25A12, ADCY1, SCN1B, BHMT, GABRB1, DAO, PTH, PRKAB2, PPP3R1, COX7C, RPL11, MAPK3, GATB, GCH1, TUBA1A, MGAT1, CRH, TOP2B, TUBA1B, PYGL, HDAC2, BLVRB, IGF1R, ABCC1, GLUD2, RPL15, OPLAH, MT-CO1, RRM2, AZIN2, GABRD, MAPK12, VDR, GLS, ASS1, TNFSF13B, GRIA1, ADSS1, SETD7, GABRE, HCN2, KYAT1, ASPA, OAZ2, PAICS, GM2A, ESR2, SOD1, GOT1, ABCC8, GABRA6, SERPINC1, FARSB, F10, OXCT2, EXTL2, MTRR, GGCX, COX5B, SLC7A8, PLD2, GLRA3, OTC, PFKFB4, CREB1, GRIA2, RAP2A, HMGCL, VLDLR, AFG3L2, PTGS1, MTAP, PAPSS1, RALA, ACSS1, TUBA1C, ABCG1, TUBB2B, EPOR, CDK15, PRKAR2B, FTCD, SLC36A1, PVR, RXRG, WARS1, CSAD, GRK3, RPL23A, ACSS2, AOX1, RHOA, ARF1, GRM7, ODC1, FBP1, TYR, PIK3CA, HK1, PRKACA, CBS, CTSD, EIF4E, SLC1A3, ALK, GRIK2, PKIA, SCN3B, SLC1A7, CMPK1, DNPEP, EN2, B3GAT3, PLA2G2D, ARG2, RPL13A, ENPP1, NOS2, PTPN1, POLE4, KIF2C, CDC25B, RAB5A, HNMT, SIRT3, TLR4, GRM1, ACY3, ADORA3, CDC42, RSL24D1, KYAT3, AKR1D1, GALK1, COMTD1, GABRA5, SCN2B, SLC25A4, RXRB, IYD, ABL2, IMPDH1, NCOA1, CPB1, ECI2, PHOSPHO1, ADH1B, SUCLG1, ANG, FHIT, RAB8B, AHCY, VCP, TGM2, AMD1, ADA, RAC1, P3H1, PLEKHA1, WARS2, LCN9, ACTA1, CSNK2B, GMDS, CARS1, COX5A, ASNS, CTSL, FURIN, POLE2, EPHB2, APAF1, MAN2A1, LSM6, OGDH, HSP90B1, DAPK1, PPT1, B3GAT1, IMPDH2, SLC25A18, PCYT1A, ITPA, NFS1, LTB4R2, CTDSP1, SRC, HAO1, CS, SLC25A10, ALAD, TK2, OAZ1, DPH5, SUCLG2, GNAI1, MIF, PLD1, RND3, GABRB2, GPT, SOD2, THNSL1, BBOX1, YARS1, COX7A1, LARS2, RNASE3, SLC25A22, HASPIN, SUCLA2, SEC14L2, DARS1, RAB9A, SLC13A2, AASS, NR1I2, ADK, SIRT5, ELOVL4, SPTLC2, GSR, CTPS1, GLTP, SLC38A3, ADH5, SIGMAR1, GLRA2, IDH2, ESR1, ABCB1, CALM1, GRM8, SLC8A1, GNAT1, POLE, CXCL10, GLUL, STMN4, EPHA2, ENPEP, SCN2A, SLC13A3, RCVRN, PPARG, GAMT, BGLAP, AKR1C3, FFAR1, GCLC, ARL3, NR1I3, AKR1B1, DNMT1, FADS2, AKR1C2, GET3, EPRS1, SRR, GRIN3A, SDHC, PNP, MAN1B1, ADORA2B, DBI, CSNK1G2, TRPM7, CYP2C8, GRIN2A, DCN, PHYKPL, AR, AARS1, COX7B, NAGS, GRIN3B, EGF, PTGS2, RNASE4, RRM1, GABRG1, GRIK3, CHRNA7, PLOD1, EEF2, HGS, LTB4R, GYG1, PRSS1, POLA1, NOS1, FPGS, ADORA2A, HLA-B, PRDX2, GCLM, SCN9A, GRIK4, ABCC4, CSNK2A1, RAD51, ABAT, VARS1, SDHB, HINT1, NT5C2, AK1, TLR7, NPY, TARS2, CTH, CCT3, GABRA3, PLA2G2E, RAN, PCMT1, ACSL3, POLE3, TPI1, FAAH, ACSL4, SLC7A4, ARL1, ABCC6, SDHD, SLC19A3, ACOT13, C8G, NCOA2, DCK, HBA1, GABRA4, GUK1, HSPA8, GMPR, GRIK5, NR3C1, PDE4B, METAP2, GABRA2, SCN5A, TUBB, ARF6, ITPKA, GABRG3, DLG4, AKT1, ABCC9, DTYMK, SCN3A, AK2, AGXT2, B2M, GLIPR2, ASRGL1, RABGGTB, PRKAR1A, TUFM, ABL1, CNR2, PRMT3, GRIA3, HDC, ACCS, SCN10A, RHO, PYGM, GRIN2D, GAD2, SREBF1, PDE2A, AGXT, ACHE, CLPP, KIF1A, ACVR1B, UAP1, CPQ, SUCNR1, CAMP, ASL, ASPH, CLEC4E, HPGDS, TH, PLOD3, SCN8A, KYNU, SRD5A2, RPL37, TKT, SPTLC1, MT-ND1, SCN11A, SLC1A4, APRT, PBRM1, SLC13A1, GSS, F2, PCCB, GMPS, NAE1, OAZ3, TARS1, GRIK1, GATM, FADS1, DARS2, IDH1, GLRA1, GABRB3, S100G, SCN1A, OAT, PPP3CA, DPP4, GUCA1A, PNMT, ADSS2, PPARA, ME2, DRD2, RABGGTA, GLUD1, RPL3, SLC25A13, VEGFA, ATIC, SCN4B, PDE5A, HDAC9, P3H3, LARS1, GRIN1, GRIA4, ISYNA1, GOT2, AKR1C1, HNF4G, P3H2, RORA, UCKL1, GRK2, POLB, GABRP, PPARD, ABCB11, ACO2, AMHR2, TRPV1, SRPK2, TRDMT1, RAB11A, RPL26L1, DPYD, CDO1, ACVRL1, ALDH5A1, GAD1, COX6C, SULT2B1, PDE4D, UBC, ABCA1, PFAS, NR3C2

Column: Table3.XLSX-Gene_sets-Unnamed_2
Caption: Click here for additional data file
Genes (152): AMY1A, MIF, ACTB, PPARG, CA7, IFNB1, GCK, CA6, PRKACA, SOAT1, NR1I3, CA5A, ATOX1, HIBCH, PPARA, GABRG2, NR1H3, CSNK2B, CYP3A5, MTTP, LCN2, TYR, NUDT9, PTK2B, ATP5F1C, APP, CYP2D6, ACTA1, EIF3F, AMY2B, AMY2A, MBL2, PYGM, PRKCA, LCTL, AR, KHSRP, HK1, CA12, VKORC1, PIM1, CA5B, LCT, ESRRA, PRKCB, COMT, KRTAP5-3, LYZ, GABRA6, HBB, AKR1C1, LGALS7, PIK3CG, DHFR2, GABRG1, GNPDA1, NQO2, CSNK2A1, CLEC14A, KRT2, YARS1, CDK6, CRYZ, GPER1, CA4, SLC2A1, CYP3A4, NR1I2, NCOA1, SQLE, GABRA3, TOP2A, SOAT2, PYGL, CYP1B1, LGALS3, UBA1, ESRRB, SF3B3, CBR1, STK17B, MAPK8IP1, FTL, TPO, PTGS1, ALOX15, ESR1, RTCB, KANSL3, AKT1, CYP2C9, CYP3A43, CYP2E1, GABRA4, MTNR1A, KRTAP5-2, CA3, CTRB1, NCOA2, ITGA5, NR1H2, MTNR1B, SYK, NQO1, GABRG3, CYP19A1, TAS1R2, BCL2L1, ITGB3, CA14, SFTPD, SHBG, AURKB, SMARCA5, GABRA5, GABRA2, GLTP, CYP3A7, GSTP1, GABRA1, ATP5F1A, CEBPB, RUVBL2, HCK, AHR, ALOX5, NCAN, HBA1, GLT6D1, ALDH2, MAN1B1, SIGLEC1, KRT12, ESR2, PI4K2B, ABO, JAK1, CA1, UGT3A1, SLC5A2, CYP1A2, HSPA2, CA9, ATP5F1B, MB, PTGS2, AKR1C3, LGALS2, HSP90AA1, CA2, GSTA1, DNMT1

Column: Table3.XLSX-Gene_sets-Stroke; Table3.XLSX-Gene_sets-Unnamed_5
Caption: Click here for additional data file
Genes (6): MANF, GABRG2, EPO, GSK3B, ADORA2A, NR3C2

Column: Table3.XLSX-Gene_sets-Unnamed_6
Caption: Click here for additional data file
Genes (50): CCR1, MT-ND5, MYH7, MT-ND4, RFC2, CACNA1A, GCDH, PRTN3, CBS, MT-CO1, BCAT2, LIMK1, OPRL1, TLR4, FAS, MLX, IL23R, PTPN22, STAT4, UBAC2, HLA-B, IL10, SCNN1G, BRAF, IL12A, SCNN1B, ELN, TBL2, C4A, CTLA4, MEFV, APP, MT-CO3, IL12B, MT-CO2, KLRC4, MT-ND1, HLA-DPB1, MT-ND6, CLIP2, CTNNB1, NOTCH3, BAZ1B, GTF2IRD1, PIK3CA, GTF2I, JAK2, CASP1, IKBKG, ERAP1

Column: Table3.XLSX-Gene_sets-Unnamed_7
Caption: Click here for additional data file
Genes (26): MYLK, FBN1, ACVRL1, MFAP5, TGFB3, SLC2A10, PRKG1, COL4A1, SELE, ENG, GUCY1A1, MYH11, TGFBR2, ITGB2, ELN, IRF1, MAPK10, FLNA, TGFB2, F2R, TGFBR1, FOXE3, AGTR1, LOX, SMAD3, ACTA2

Column: Table3.XLSX-Gene_sets-Unnamed_8
Caption: Click here for additional data file
Genes (61): TREX1, CLIP2, MYH11, SLC19A2, FOLH1, GNAQ, CST3, TET2, APP, PCNT, HIF1A, SMAD4, PRKAG2, MPL, NAALAD2, SELP, GTF2IRD1, MTHFR, BCAT2, KCNQ1, ASS1, ABCC6, COL4A1, JAG1, NOTCH3, NR3C1, GYS1, PTGS2, GUCY1A1, HTRA1, FLNA, BAZ1B, ELN, HBB, TAAR1, SNAP29, CBS, TNXB, CCM2, RFC2, GTF2I, GRIN2B, GSK3A, CYP11B1, SCN5A, ADA2, JAK2, TPP2, MLXIPL, CPS1, MYD88, TBL2, OTC, ACAD9, NPPA, SCNN1A, DYRK1B, AGXT, MMUT, VHL, LIMK1

Column: Table3.XLSX-Gene_sets-TRFS
Caption: Click here for additional data file
Genes (166): CPOX, MT-ND4, NRTN, SDHB, ELN, CDKN2A, EDN3, LACC1, TLR4, KRAS, TYMP, KLRC4, RNF168, GDNF, MT-CO2, SCARB2, ALAD, HLA-DRB1, PIGT, SEC63, MLH1, JAK2, HBB, PRKCSH, SEMA3D, POLG, BCL10, PTPN22, SLC25A26, MCM6, CTLA4, REST, GLA, TSC2, MLYCD, HFE, IL12A, POMT1, GNA11, TREH, MSH6, TRIP13, SMAD4, IGH, TRIM28, PALLD, EPCAM, PIGA, ABCG8, BRCA1, TSC1, IL23R, SLCO1B3, DDIT3, POU6F2, ABCG5, SLCO1B1, CCR1, FSHR, MIF, SLC40A1, APC, PRSS2, PMS1, MT-CO3, PIK3CA, HPS1, ELANE, TCF4, CLDN16, SPINK1, SERPING1, EWSR1, C4A, GUCY2C, GCGR, PTPN3, MYC, HLA-B, GPR35, USP8, PPOX, VPS13A, BMPR1A, DIS3L2, SLC12A3, ACTG2, CASR, FAS, GTF2I, FOXP1, LRP5, MT-ND6, CTNNB1, PRTN3, HLA-DPB1, GTF2IRD1, MPL, MET, PMS2, LIMK1, SEMA3C, ADA2, BAZ1B, MSH2, STK11, UBAC2, ABCA1, MST1, PORCN, BIRC3, TET2, CFTR, ABCC2, CD55, NLRP12, CPA1, FUS, TNFRSF1A, MLH3, CEL, STAT4, EPOR, F5, DNASE1L3, TBL2, PALB2, PRSS1, SAA1, NLRP3, SDHD, IL10, ERAP1, CDH23, SDHC, GHSR, RRM2B, MT-ND5, OPLAH, IKZF1, MEFV, GBA1, GPC3, HMBS, RFC2, NME1, TGFBR2, TP53, NLRC4, BRCA2, ALDOB, MT-ND1, EDNRB, MALT1, FAN1, RET, IL6, MVK, WT1, MT-CO1, ECE1, MMUT, KIT, CTRC, CLIP2, SOX10

Column: Table3.XLSX-Gene_sets-Unnamed_12
Caption: Click here for additional data file
Genes (215): IQSEC2, PHOX2B, HMBS, EP300, BIRC3, SCN9A, WDR26, THRA, CASR, ACTG2, TSHB, ZEB2, AQP2, COL7A1, MT-ND6, HNRNPK, SMPD1, HPSE2, UNC80, MSH2, HESX1, SIX3, SDHC, TPO, LHX3, RFC2, DUOX2, CAMK2B, SLC25A4, BDNF, DDC, FOXG1, SEC24C, FAN1, KDM1A, TWNK, ARID2, NALCN, PMS2, RREB1, OCRL, BRAF, MLH1, TRHR, MDH2, ECE1, SLC5A5, JMJD1C, EDNRB, RAI1, FLNA, POGZ, SLC6A8, GDNF, MT-CO2, DHCR7, PAX8, ABL1, FLI1, TCF4, IYD, SEMA3D, PROKR2, SDHA, PCCB, SLC12A1, FTL, TH, UFC1, ALPL, VANGL1, GTF2IRD1, SLC12A3, MT-ND4, FOXE1, GJC2, KIT, LHX4, MT-ND5, AVPR2, PRNP, GP1BB, ELP1, MT-CO1, MSH6, NKX2-5, FOXP1, TRH, SALL1, TTR, MLYCD, THRB, NR4A2, SLC6A3, SCNN1B, TNXB, WFS1, UBE3A, POU1F1, MRPS34, PPOX, DACT1, MEFV, KCNJ18, UFD1, PIK3CA, TYMP, SEMA3C, GABRD, LMNB1, CTNS, COQ2, BCL10, TSHR, SCNN1G, SOX10, IGH, DUOXA2, PEX16, CACNA1S, IGHMBP2, FGFR1, ARVCF, KRAS, PROP1, MED12, DDOST, BRCA1, PPM1D, POLG2, BAZ1B, CDKL5, CHST14, DDHD2, GABRA3, MLXIPL, DEAF1, OTX2, CPOX, CLIP2, HIVEP2, EPCAM, CD96, TBCD, SLC26A4, LIMK1, WAC, COMT, SCN11A, SNCAIP, ZSWIM6, TNFRSF1A, ELN, NKX2-1, KRT14, TAF1, MALT1, RRM2B, SDHB, TGFBR2, HIRA, ALAD, SOX3, PIGV, TBL2, GTF2I, KRT5, KCNJ1, SKI, CISD2, CHRM3, HNRNPH2, RET, ARNT2, EDN3, EXT2, CSNK2A1, CAVIN1, CREBBP, CDC73, MECP2, MT-CO3, TG, KMT2A, PMS1, GRIN1, ATRX, DES, NRXN1, SPART, POLG, SCN10A, PCCA, KCNAB2, GLI2, MMP1, COL4A6, PACS1, CAMTA1, ASCL1, FLII, SRCAP, NRTN, RERE, PRDM16, SOX2, MLH3, LRIG2, UBE3B, PDGFRA, MAGEL2, MBD5, VPS11, TBX1, MT-ND1

Column: Table3.XLSX-Gene_sets-Unnamed_13
Caption: Click here for additional data file
Genes (60): ODAD1, TERT, DNAAF6, ODAD4, TSC1, POMT1, DNAAF19, IL17F, PTPN22, SLC11A1, RNF6, DLEC1, IL17RC, MUC5B, HLA-DRB1, CLEC7A, EIF2AK4, OPRD1, ODAD3, PARN, HLA-DPB1, ERLIN2, DNASE1L3, ATP11A, TCF3, SFTPA1, TGFBR2, RTEL1, VCP, DSP, STAT3, FARSB, GBA1, BLNK, SFTPA2, PRTN3, DPP9, EPOR, LRRC8A, SFTPC, PANK2, IGLL1, IKZF1, CD79A, CFAP300, BTNL2, FAM13A, ABCA3, PIK3R1, TRAF3IP2, WWOX, STN1, DRC4, HLA-B, TSC2, LPIN2, CD79B, IL17RA, OPRM1, CTLA4

Column: Table3.XLSX-Gene_sets-Unnamed_14
Caption: Click here for additional data file
Genes (10): SLC6A3, GABRA5, MMACHC, IGF1, LIF, PRDX1, APOE, FIG4, IL6, DNMT1

Column: Table3.XLSX-Gene_sets-Unnamed_17
Caption: Click here for additional data file
Genes (169): BLNK, ATP1A3, FOXP1, AQP2, SLC29A3, SCYL1, MT-ND5, MT-ND4, BTNL2, IL10, NLRP3, IKZF1, LPIN1, TP53, MT-CO2, NGLY1, CHEK2, WIPF1, STAT4, ATP13A2, IL23R, MST1, CACNA1A, SH2B3, TH, IL6, BIRC3, HLA-B, SLC12A1, PIK3R1, KLRC4, TLR4, BCL2, ADA, SLCO1B1, DIS3L2, RUNX1, IL36RN, UBAC2, LACC1, TRIP13, XPC, PTPN3, REST, NCF1, TNF, AVPR2, RAG1, FAS, EIF2B3, HBB, KCNJ1, MYH3, DST, CD79A, TCF3, FBP1, MPL, LIG4, IGLL1, KRT8, IL12A, GAA, COL1A1, LIPA, CYP21A2, CCR1, PRTN3, TREX1, STX11, IGH, MT-ND1, EIF2B4, IRF8, ERCC3, HTR1A, AVP, HMGCL, MYD88, ABCC2, LYST, EDA, SLC11A1, CD27, ERAP1, RB1, NLRC4, GPR35, POU6F2, IL1B, MT-CO3, EIF2B1, F5, TSC2, GPC3, EIF2B2, DCLRE1C, CD79B, IL2RG, MIF, GATA2, ERCC4, ELANE, MT-ND6, ATP1A2, CACNA1S, CYBA, KRT18, GLA, SLCO1B3, AK2, JAK2, C4A, UNC13D, SPINK1, RAB27A, BCL6, XIAP, STING1, ADAMTS13, LRRC8A, PRKAR1A, NME1, TRIM28, ABL1, RAG2, HLA-DRB1, XPA, BCL10, MLX, MT-CO1, NOTCH3, HLA-DPB1, ADA2, ERCC2, NOD2, BCR, IL12B, BRCA2, IL7R, MEFV, MALT1, NCF2, BTK, PTPN22, WT1, IFNGR1, ERCC5, RYR1, CCND1, WAS, TCF4, DDB2, CHD7, TSC1, SLC19A3, ATM, LBR, CALR, LPIN2, PSTPIP1, EIF2B5, NCF4, PRSS1, CTLA4, STAT3, PRNP, CYBB, ALPL

Column: Table3.XLSX-Gene_sets-Unnamed_18
Caption: Click here for additional data file
Genes (24): POLA1, ATP1A3, HLA-DPB1, PTPN22, DOCK8, SUOX, CTLA4, NOTCH3, FGFR1, ARX, PAH, PRTN3, CTC1, SLC1A3, SCN1A, GNAQ, COL4A2, GCDH, ATP1A2, CACNA1A, ADA2, COL4A1, PRF1, KRAS

Column: Table3.XLSX-Gene_sets-Unnamed_19
Caption: Click here for additional data file
Genes (106): HLA-B, UCP2, BCL10, MAP2K2, DKC1, SCN11A, CAVIN1, TINF2, AIP, WNK1, BDNF, FOXP1, KRT14, DDC, MAP2K1, CAV1, IGH, CLCF1, RET, KCNA1, SDHD, DSG1, COL6A1, ELP1, SPR, THPO, ABCC8, KRT1, FOS, NLRC4, KRT6B, KRT17, KRT6A, SERPINB7, RTEL1, SUCLG1, CRLF1, MLX, KCNJ11, HPGD, PSMB8, KRT5, HNF1A, KIF1A, TERT, CUL4B, PRNP, TRPV3, FGFR3, GPR101, SLURP1, BSCL2, RETREG1, NOP10, PTPN22, TP53, GDNF, TAT, SDHB, ASCL1, BIRC3, SCN9A, SLC18A2, HINT1, LIFR, CDH23, MPL, EDN3, SLCO2A1, GABRA3, JAK2, BLM, FUCA1, IGHMBP2, COL6A2, MALT1, JUP, VHL, SDHC, CTC1, IKBKG, CTSB, USB1, KRT9, PPARG, KCNJ18, HMBS, WRAP53, NHP2, KRT16, NLRP3, IL12B, KIF1B, HNF4A, PLAA, MEN1, PARN, PHOX2B, CACNA1S, COL6A3, AGPAT2, DST, WNT10A, KLC2, HEXB, NGLY1

Column: Table3.XLSX-Gene_sets-Unnamed_20
Caption: Click here for additional data file
Genes (43): CALM3, CASQ2, KCNE2, PKP2, DSC2, TRDN, PSEN1, TECRL, HCRT, CALM2, HLA-DQB1, JUP, CALM1, KCNH2, TNFSF4, KCNQ1, SNTA1, GPD1L, DSP, ANK2, PSEN2, TNNC1, RYR2, SCN5A, KCNE1, P2RY11, CACNA2D1, MOG, KCNJ5, AKAP9, HLA-DRB1, CTSH, THPO, MPL, JAK2, RNF125, KCNJ2, TRPM4, CACNB2, CACNA1C, POPDC1, LMNA, ZNF365

Column: Table3.XLSX-Gene_sets-Unnamed_21
Caption: Click here for additional data file
Genes (68): NF2, BRAF, AIP, SLC1A3, THPO, FOXI1, STAT4, MYL2, JAK2, MYO7A, COL5A1, KLRC4, CDH23, IL23R, GATA2, CACNB4, UBAC2, HFE, TRDN, CACNA1G, SLC26A4, PDGFB, JUP, DKK1, RYR2, CALM1, TPK1, CCR1, GLA, TNFRSF1A, NAGA, CALM3, CACNA1A, EGF, TET2, KCNJ10, MPL, TNXB, C4A, TECRL, IL12A, COL3A1, HLA-B, KCNA1, FAS, GCDH, IL10, VHL, PTPN22, GYG1, CALM2, SLC12A3, MEFV, B2M, ERAP1, SH2B3, CTNNB1, MYD88, CNNM2, COCH, NOP56, EPOR, ATP1A2, MVK, MEN1, CASQ2, TLR4, ADA2

Column: Table3.XLSX-Gene_sets-Unnamed_22
Caption: Click here for additional data file
Genes (153): MPI, ALPL, RARS1, NUBPL, CPS1, FARSB, FLNA, CYP11A1, DBT, HPRT1, TYMP, NDUFAF3, TCN2, ALG11, F12, TMEM126B, BRAF, TP53, SUGCT, MMUT, NDUFAF2, HMGCS2, PCCA, PMM2, GALE, NDUFS2, CLMP, NDUFA13, ST3GAL5, OXCT1, ACADM, NDUFA1, EGFR, ACADVL, CYP24A1, SCNN1A, MLYCD, CYP11B2, CTNNB1, DHCR7, DGAT1, NDUFS3, ETFDH, MMAA, GCDH, MCCC2, SLC1A3, ACAT1, COA8, AVP, SSR4, NDUFAF1, NBAS, ACADL, ACSF3, NDUFB3, SLC22A5, ZEB2, GALC, NDUFS6, GLA, ARG1, ABCC8, ATRX, HADH, ALDOB, NDUFS4, DGUOK, MCCC1, NDUFS1, NDUFAF4, NDUFV1, BTD, ATP6V0A4, CPOX, ACTG2, KCNJ11, PIGY, LPL, CTNS, ETFA, KCNJ1, ACY1, COL4A6, ASS1, NEUROG3, CYP11B1, SLC12A1, POLG, AVPR2, CPT2, FOXRED1, PPOX, TNFRSF1A, ALG3, IVD, HMBS, SAA1, DRD2, HMGCL, NDUFV2, MMAB, CACNA1A, NDUFB11, GALT, UCP2, HNF4A, RRM2B, HTR1D, ALAD, SCNN1B, SLC7A7, BOLA3, SERPING1, CDH23, SCNN1G, TRMU, SLC12A3, NDUFA11, PCCB, STK11, ASL, GHSR, LIPA, SLC6A8, MPV17, CD55, ALDH18A1, MET, HNF1A, TIMMDC1, NR3C2, ELP1, HSD3B2, MVK, AQP2, OTC, ACP2, NAGS, NDUFAF5, SMPD1, OPLAH, NDUFB9, AIP, MEN1, DLD, BCKDHA, BCKDHB, PPM1D, ETFB, HLCS, ALG8, SAR1B

Column: Table3.XLSX-257_major_hubs-Node
Caption: Click here for additional data file
Genes (257): TCF4, RUNX1, ABCC9, ALDH2, EGFR, MAPK3, MAX, SLC12A3, EIF2S3, TAT, SMAD4, GMPS, NT5C2, IFNGR1, PRKAA1, CAV1, NDUFV1, MYC, GDNF, CREBBP, GCDH, TGFBR1, GOT2, VHL, APC, ACY1, COCH, KCNE1, CDK6, DSP, NDUFS3, PHOX2B, RFC2, CASP1, ATP5F1A, DDIT3, MLH1, ABCC8, PRKCA, B4GALT1, FUS, TCF3, GOT1, APRT, IL7R, AGTR1, IKBKG, BCKDHA, RET, NR3C1, DGAT1, BCL2, UCP2, FSHR, COL1A1, PTPN1, TNFSF11, GTF2I, SSR4, CHEK2, DDC, CHRM3, CASR, IL6, GLUD1, ADORA3, TNFSF4, INS, PRNP, ACADVL, WFS1, UBE3A, NME2, ADORA2A, ELN, TSC1, AVPR2, GRIN2B, MDH2, MCM6, MAP2K1, ATP5F1B, KIT, PPARG, IL12A, SDHA, CASP3, CTLA4, MMP9, EPOR, FOS, TSHR, KRT8, IL2RG, ENPP1, ADH1C, PSEN1, GRIN2A, SLC25A4, GNA11, SDHD, LYST, GALT, BRCA2, EEF1A1, DLD, RPL11, NFKB1, XPC, TRIM28, AR, PDGFRA, PRKAR1A, ABL1, IRF1, AK1, NME1, PAH, MET, ATP5F1C, GRIK1, PAX8, RB1, APOE, HSP90AA1, LMNA, JAK2, ASS1, APP, HNF1A, TPO, PTGS2, ACTB, PRKAG2, GNAQ, BCR, SLC6A3, KCNQ1, ACTG2, POLE4, SDHB, ACAT1, ITPA, KRT6A, CALM1, PIK3CA, CTNNB1, POLG2, AVP, HIF1A, ATP13A2, ACADM, STK11, THRA, POLE3, FLNA, STAT3, KRAS, GAA, EWSR1, COL3A1, BCL6, FGB, FGA, ETFA, MYLK, KCNJ11, MSH6, KCNA1, BTK, KRT18, BRCA1, KCNJ2, SLC1A1, TGFB2, IL10, MEN1, GSK3B, PSEN2, TERT, DBT, PDGFB, ALDH18A1, GRIA2, EP300, IL36RN, CACNA1A, NFKB2, POLA1, ADORA1, EEF2, NDUFS6, GCGR, FAS, GAD2, NCF1, AKT1, KCNH2, PLAU, COL4A2, CYP11A1, COX5A, PIK3R1, KRT14, OPRL1, LIMK1, CSNK2A1, POU1F1, EDNRB, SMAD3, KRT1, SOX10, PRKAB1, HPRT1, WAS, TGFBR2, KRT5, AKAP9, ATP1A1, IL1B, PRTN3, GRIA1, PKP2, EIF4E, TP53, SELE, SUCLG1, ERCC2, NOP56, GNAI1, BIRC3, HADH, HNF4A, MSH2, TNFRSF1A, DRD2, DDB2, CFTR, ERCC3, KCNJ1, NDUFS1, PTK2B, DLG4, ARF6, CDKN2A, CCND1, VCP, ESR1, CREB1, ADCY1, HLA-B, OPRM1, HTR1A, FN1, YWHAE, COL4A1, DSC2
